Paper: PMC7817818
Gene lists read by software from the paper's tables and supplementary files (Rummagene). Names were converted to human gene symbols, whatever the organism studied; row order is not kept.

Column: fbioe-08-621601.nxml--Gene
Caption: (Runx2) and osteocalcin (OCN) were measured at 14 days. Primer sequences were listed in **Table 1**  Primer sequences used in quantitative real-time PCRGAPDHRunx2OCNPGC-1αPGC-1βPOLγTFAMMFN1MFN2DRP1FIS1PINK1PARKINLC3BLAMP1
Genes (9): BGLAP, FIS1, GAPDH, LAMP1, MAP1LC3B, MFN1, MFN2, PINK1, TFAM
